Paper: PMC11643624
Gene lists read by software from the paper's tables and supplementary files (Rummagene). Names were converted to human gene symbols, whatever the organism studied; row order is not kept.

Column: elife-98081-supp1.xlsx-Sheet1-id
Genes (1734): ABCA13, ABCA4, ABCA8, ABCB1, ABCC4, ABI3BP, ABLIM3, ABTB2, ACCS, ACOT11, ACSM1, ACSM3, ACSS1, ACSS3, ACTA2, ACVR1C, ADA2, ADAM21, ADAMTS1, ADAMTS16, ADAMTS17, ADAMTS19, ADAMTS2, ADAMTS20, ADAMTS3, ADAMTS5, ADAMTS6, ADAMTS8, ADAMTS9, ADAMTSL2, ADCY7, ADCYAP1R1, ADGRG6, ADRA1B, ADRA2A, ADRA2C, ADRB2, AGBL1, AGR3, AHR, AIFM3, AJAP1, AK8, AKAP3, ALDH1A1, ALDH1A3, ALDH3B1, ALPG, ALPK2, ALX4, AMH, AMZ1, ANGPT1, ANKRD18B, ANKRD29, ANKRD30B, ANKRD30BL, ANKRD44, ANKRD55, ANKRD6, ANKRD63, ANKRD66, ANKRD7, ANO1, ANO3, ANXA10, ANXA11, ANXA2, ANXA3, ANXA4, AP1G2, APCDD1, APLN, APOL6, AQP1, AQP3, ARHGAP10, ARHGAP15, ARHGAP20, ARHGAP22, ARHGAP29, ARHGAP36, ARHGDIB, ARHGEF19, ARHGEF37, ARHGEF4, ARL17A, ARL17B, ARPP21, ARSF, ARSI, ARSL, ARX, ASB14, ASCL1, ASIC2, ATF3, ATOH1, ATP10B, ATP11C, ATP13A4, ATP1A2, ATP2A3, ATP2B2, ATP2B3, ATP4A, ATP6V1C2, ATP8A2, ATP8B1, AVPR1B, B3GALNT1, B3GALT5, B3GAT2, B4GALT6, BACE2, BARHL1, BARHL2, BBOX1, BCAM, BCAN, BCL11B, BDNF, BEAN1, BGN, BHLHA15, BHLHE22, BLNK, BMP2, BMP3, BMP5, BMP7, BMP8A, BMPER, BNC2, BOC, BRS3, BTC, BTN3A3, C10orf105, C1QL2, C1QL3, C1R, C1S, C1orf115, C1orf216, C1orf232, C1orf94, C22orf15, C2orf66, C2orf72, C3orf52, C4orf50, C4orf54, CA10, CA2, CA9, CABLES1, CABP7, CACNA1D, CACNA2D3, CACNA2D4, CACNB2, CADPS2, CALCR, CALCRL, CALHM4, CALHM5, CALN1, CAP2, CAPG, CARTPT, CASS4, CAV1, CAVIN1, CBLB, CBLN1, CBLN2, CBLN4, CBR3, CCBE1, CCDC122, CCDC141, CCDC163, CCDC169, CCDC169-SOHLH2, CCDC178, CCDC180, CCDC187, CCDC190, CCDC33, CCDC60, CCDC68, CCDC80, CCDC85A, CCDC9B, CCK, CCKAR, CCL28, CCNO, CCZ1, CCZ1B, CD109, CD164L2, CD177, CD24, CD38, CD40, CD7, CD74, CDC14B, CDCA7L, CDH1, CDH11, CDH5, CDH9, CDK11A, CDK6, CDKN1C, CDON, CEACAM19, CEBPA, CEMP1, CER1, CERS3, CES1, CES5A, CFAP300, CFAP73, CFC1, CFI, CFTR, CGN, CGNL1, CHAT, CHD5, CHDH, CHRM2, CHRM3, CHRNA1, CHRNA2, CHRNA3, CHST15, CHST8, CIBAR2, CIMAP1B, CIMIP2B, CLCN5, CLDN1, CLDN11, CLDN16, CLDN19, CLDN2, CLDN3, CLDN4, CLDN5, CLEC18A, CLEC18B, CLEC18C, CLEC2L, CLEC4G, CLIC1, CLIC2, CLIC6, CLIP4, CLMP, CLYBL, CMKLR1, CNKSR3, CNNM1, CNTN2, CNTN6, CNTNAP3C, CNTNAP4, COBL, COBLL1, COCH, COL16A1, COL1A1, COL1A2, COL21A1, COL22A1, COL2A1, COL3A1, COL5A1, COL6A3, COL8A1, COL9A1, COL9A2, COLEC11, COLGALT2, COMT, CORIN, CORO6, COX6B2, CP, CPA4, CPEB2, CPED1, CPLX4, CPM, CPNE5, CPNE7, CPNE9, CPS1, CPVL, CPXM2, CRABP1, CREB3L4, CREG2, CRH, CRHR1, CRISPLD2, CRLF1, CRX, CRYAB, CSAG3, CSF2RA, CSMD1, CSMD2, CSMD3, CSRP1, CTSS, CTSV, CTXN2, CTXND1, CUBN, CX3CL1, CXCL12, CXCL14, CXCL5, CYP1B1, CYP24A1, CYP26A1, CYP26B1, CYP26C1, CYP27B1, CYP2C8, CYP2D6, CYP4A11, CYP4X1, CYP7B1, DAAM2, DACT1, DBX1, DCLK3, DCN, DCT, DDB2, DDIT4L, DDN, DEPDC4, DEPDC7, DGAT2, DGKB, DIO2, DIO3, DISC1, DISP3, DKK1, DLG2, DLGAP2, DLK1, DLL3, DLX1, DLX3, DMBX1, DMC1, DMKN, DMRT1, DMRT2, DMRT3, DMRTA1, DMRTA2, DNAH9, DNAI2, DNAJA4, DNMT3B, DOCK10, DOCK2, DOCK5, DOCK9, DPF3, DPP4, DPP6, DPPA4, DPY19L2, DPYD, DRD4, DRGX, DSC2, DTX3L, DUSP2, DUSP5, DUSP9, DYNC1I1, DYNLT5, EBF1, EBF2, EBF3, ECE2, ECEL1, ECHDC2, ECM2, ECRG4, EDAR, EDARADD, EDN2, EDN3, EDNRB, EEPD1, EFCAB10, EFCC1, EFEMP2, EFHC2, EFNA1, EFNB2, EGF, EGFL6, EGFL8, EGFR, EGR1, EHF, EID3, EIF1AY, ELAPOR2, ELMOD1, ELOVL7, EMB, EMILIN2, EML5, EMX2, EN2, ENOX2, ENPP2, ENTPD2, ENTPD3, ENTREP1, EPAS1, EPHA3, EPHA7, ERBB3, ERICH3, ERICH5, ERMN, ERN2, ERVV-2, ESPN, ETNPPL, ETV6, EVA1A, EVA1C, EVC2, EVX1, EVX2, EXPH5, EYA2, EZHIP, F2RL1, F3, F5, FAAH, FABP3, FADS6, FAIM, FAM107A, FAM135B, FAM153A, FAM163A, FAM163B, FAM181A, FAM181B, FAM20A, FAM53A, FAM81B, FAM86B1, FAM89A, FBLN5, FBN2, FBN3, FBXO32, FBXO41, FBXO6, FCGR2A, FER1L6, FERD3L, FEZF2, FGD3, FGD5, FGF14, FGF18, FHIP1A, FHIT, FHL3, FIBCD1, FIBIN, FIGNL2, FILIP1, FKBP5, FKBP9, FLACC1, FLG, FLRT2, FLT1, FLT3, FMN1, FMNL1, FMO1, FNDC1, FNDC7, FOLH1, FOLR1, FOXA1, FOXB1, FOXC1, FOXC2, FOXD3, FOXD4L4, FOXD4L5, FOXI3, FOXO1, FOXP1, FOXP4, FREM1, FREM3, FRMPD4, FRZB, FTCD, FUT8, FYB2, FZD10, FZD5, FZD8, GABBR2, GABRA1, GABRA3, GABRA4, GABRA5, GABRB1, GABRB2, GABRE, GABRG1, GABRG2, GABRG3, GABRP, GALNT17, GALNT18, GALNT5, GALNTL6, GALR1, GAS1, GAS2, GAS7, GATA2, GATA3, GATD3, GBP1, GCHFR, GCK, GCNT1, GCNT4, GDA, GDF10, GDF5, GDF6, GDF7, GDPD2, GFAP, GFRA3, GGACT, GGTLC3, GHDC, GIPR, GKN1, GLB1L3, GLI3, GLIS3, GLP1R, GLRA1, GLRA3, GLRB, GLUD2, GLYATL1, GLYATL2, GMNC, GNAT3, GNG11, GNRHR, GOLGA6A, GOLGA6D, GOLGA7B, GOLGA8N, GOLGA8O, GPAT3, GPC6, GPM6B, GPR12, GPR132, GPR149, GPR156, GPR158, GPR160, GPR179, GPR26, GPR39, GPR50, GPR52, GPR83, GPRC5C, GPSM2, GRAMD2A, GRB14, GRB7, GREB1L, GREM2, GRID1, GRIK2, GRIN2B, GRIN3A, GRIN3B, GRIP2, GRM3, GRM5, GRM7, GRP, GRTP1, GSDMD, GSG1L, GSTK1, GSTO1, GSX2, GUCA1A, GUCY1A2, GYPC, H1-0, H2AC6, H2AC8, H2BC26, H2BC5, H2BC8, H3-7, H3Y1, HACD1, HAPLN4, HAS3, HCN1, HCRTR2, HDAC9, HELT, HEPACAM, HEPACAM2, HES2, HES4, HES5, HES6, HEY2, HEYL, HFE, HGF, HGS, HKDC1, HLA-DOA, HLA-DQB1, HLA-DRB1, HLF, HNF1A, HNMT, HOPX, HOXA10, HOXA5, HOXA9, HOXB1, HOXB2, HOXB5, HOXB6, HOXB7, HOXB8, HOXB9, HOXC5, HOXC6, HOXD3, HOXD8, HPCA, HPGD, HPS1, HRC, HRH1, HRH2, HS3ST1, HS3ST2, HS3ST4, HS6ST3, HSD11B2, HSFX1, HSFX2, HSPA6, HSPB8, HTATIP2, HTR1A, HTR2C, HTR3B, HTR5A, HTR7, HTRA3, IFI27, IFI30, IFI44L, IFI6, IFIH1, IFIT1, IFIT3, IFITM2, IFNLR1, IGDCC3, IGF1, IGFBP7, IGFBPL1, IGSF1, IGSF10, IGSF21, IL10RA, IL13RA2, IL15, IL16, IL17REL, IL1RAPL2, IL27RA, IL4R, IL6R, IL7, INHBE, INKA2, INSM1, INSM2, IPCEF1, IQANK1, IQCH, IQGAP2, IRF6, IRF9, IRS4, IRX1, IRX2, IRX3, IRX5, IRX6, ISG15, ISL1, ISLR2, ITGA10, ITGA4, ITGB7, ITIH5, ITPR1, ITPRIPL2, JADE2, JAG1, JAKMIP1, JAM3, JPH1, KASH5, KAT2B, KCNA1, KCNA2, KCNA4, KCNA5, KCNAB3, KCNC2, KCNE1, KCNF1, KCNH5, KCNIP3, KCNJ13, KCNJ2, KCNJ5, KCNJ6, KCNK13, KCNK15, KCNK2, KCNK6, KCNMB1, KCNMB2, KCNQ1, KCNQ5, KCNS2, KCNT1, KCTD12, KCTD8, KDM5D, KDR, KIAA1217, KIAA1755, KIF12, KIF19, KIF26B, KIF6, KIRREL2, KL, KLF9, KLHDC7A, KLHL1, KLHL14, KLHL35, KLRK1, KREMEN1, KRT19, KRT23, KRT8, L3MBTL1, L3MBTL4, LAMA1, LAMA4, LAMB1, LAMC3, LARGE2, LAT, LCAT, LDAF1, LDB3, LFNG, LGALS8, LGALS9, LGI3, LGR4, LGR6, LHFPL3, LHFPL6, LHX2, LHX4, LHX5, LHX9, LIN28A, LINGO4, LIPF, LIPG, LLGL2, LMO1, LMO3, LMX1B, LNX1, LOC102724428, LOC128125822, LONRF3, LOXL1, LOXL2, LPAR1, LPCAT2, LPL, LRATD1, LRFN2, LRIG3, LRIT3, LRP1B, LRP2, LRP4, LRRC17, LRRC2, LRRC37A2, LRRC53, LRRIQ3, LRRN2, LRTM2, LUM, LY6K, LY75, LYN, LZTS1, MAB21L1, MAB21L2, MADCAM1, MAFA, MAFB, MAGEA2, MAL, MAN2A1, MAOB, MAP10, MAP1LC3C, MAP3K15, MAP3K21, MAPK12, MAPK15, MARCHF11, MARCHF4, MARVELD1, MARVELD2, MATCAP2, MATK, MATN2, MBNL3, MBOAT1, MBP, MCF2, MCIDAS, MECOM, MED12L, MEIOB, MEIS1, MEIS2, MEOX1, MET, METTL24, METTL27, MFNG, MFRP, MGAM2, MGLL, MGMT, MICAL2, MICB, MINAR2, MITF, MKX, MLIP, MLPH, MLXIPL, MMD2, MMP1, MMP10, MMP14, MMP2, MMP23B, MMP28, MMRN1, MOXD1, MPPED1, MPV17L, MPZL2, MR1, MROH7, MS4A14, MS4A6A, MS4A6E, MS4A7, MS4A8, MSANTD1, MSN, MSRA, MSTN, MUCL3, MUSTN1, MX1, MX2, MXRA5, MYB, MYBPC1, MYCL, MYH14, MYLK, MYOF, MYOM2, MYORG, MYT1, NABP1, NAT1, NBPF20, NCAM2, NCKAP1L, NDNF, NEBL, NEFL, NEFM, NEIL1, NES, NETO1, NEUROD4, NEUROG1, NEXN, NFATC1, NFE2, NFE2L2, NFIC, NFIX, NGB, NGFR, NHLH1, NHLH2, NHLRC4, NHS, NIBAN1, NID2, NIPAL2, NKAIN4, NKD1, NKX1-2, NKX6-1, NLGN4X, NLRP2, NMBR, NNAT, NOS1, NOS2, NOX4, NPAS2, NPBWR1, NPIPA3, NPIPA6, NPM2, NPNT, NPR3, NPY1R, NPY5R, NR3C2, NR5A1, NRAP, NRARP, NRTN, NTF3, NTN1, NTN3, NTN4, NTSR1, NUAK2, NUDT13, NUDT19, NUTM2A, NUTM2G, NWD1, NXPH3, OAS1, OAS2, OAS3, ODAD1, OGN, OLFML1, OLFML2B, OLFML3, OLIG1, OLIG2, OLIG3, OMG, ONECUT2, OPCML, OPN3, OPRD1, OR2L13, OR51E2, OSBP2, OSBPL10, OSBPL3, OSBPL8, OSR1, OSTN, OTOF, OTX1, OTX2, P2RX3, PABIR2, PALLD, PALMD, PAMR1, PAPPA2, PAQR5, PARP9, PARPBP, PAX1, PAX3, PAX5, PAX7, PBX3, PCDH1, PCDH10, PCDH11X, PCDH11Y, PCDH15, PCDH18, PCDHA10, PCDHA11, PCDHA13, PCDHA2, PCDHA6, PCDHB5, PCDHB6, PCDHGA1, PCDHGA2, PCDHGA3, PCDHGA5, PCDHGA6, PCDHGB1, PCDHGB3, PCDHGB5, PCP4, PCSK1, PCSK2, PCSK5, PCSK9, PDE11A, PDGFA, PDGFC, PDGFRA, PDIA2, PDK4, PDYN, PDZD2, PDZD7, PDZRN4, PEG3, PELI2, PEX11G, PGA3, PGA4, PGA5, PGAP1, PGC, PGCKA1, PGF, PGM5, PHACTR2, PHEX, PHF21B, PHF24, PHKA1, PHOX2A, PHOX2B, PHYHD1, PIEZO1, PIEZO2, PIGR, PIK3AP1, PILRA, PINLYP, PIP5K1B, PITPNM2, PITPNM3, PIWIL2, PIWIL4, PKD2L1, PKDCC, PKHD1, PKHD1L1, PLA2G4A, PLA2R1, PLAT, PLAU, PLAUR, PLCB2, PLCD4, PLD1, PLD5, PLD6, PLEKHA2, PLEKHB1, PLEKHF1, PLEKHG3, PLEKHH2, PLIN2, PLP1, PLP2, PLPP4, PLPP7, PLPPR4, PLS3, PLSCR1, PLSCR4, PLSCR5, PMCH, PMEL, PMP2, PNCK, PNMA3, PNMA5, PNMA6A, PNOC, PODN, PODXL, POSTN, POTEC, POTEE, POTEF, POTEI, POU3F1, POU3F2, POU3F4, POU4F1, POU4F2, PPARGC1B, PPDPFL, PPFIBP2, PPIC, PPP2R2C, PPP3R2, PRAME, PRDM12, PRDM13, PRDM16, PRDM5, PRDM6, PREX2, PRICKLE1, PRKAR1B, PRKCA, PRKCQ, PRL, PRLR, PRND, PROKR1, PROSER2, PRPH, PRR18, PRRX1, PRSS23, PRSS35, PRSS8, PRTG, PSD4, PSTPIP1, PTCH2, PTCHD1, PTER, PTF1A, PTGDS, PTGER3, PTGFR, PTGR1, PTGS1, PTH2, PTHLH, PTN, PTPN3, PTPRC, PTPRH, PTPRN2, PTPRQ, PTPRT, PTX3, PWP2, PYGM, QNG1, RAB11FIP1, RAB11FIP2, RAB27B, RAB32, RAB6C, RAB7B, RAD50, RAI14, RAMP1, RAMP2, RAP1GAP, RAPGEF3, RAPGEF4, RASA4, RASAL1, RASD1, RASD2, RASGEF1A, RASGEF1C, RASGRF1, RASSF8, RASSF9, RAX, RBM11, RBM24, RBM44, RBM47, RBP4, RBPMS, RCOR2, RDH10, RDH12, RDH5, REC8, REM2, RETREG1, REV3L, RFX4, RGCC, RGMB, RGPD1, RGPD2, RGS20, RHBDF2, RHOBTB3, RHOD, RHOF, RHOV, RIGI, RIMBP3, RIPK4, RIPPLY2, RIPPLY3, RIT2, RNASEL, RND2, RND3, RNF112, RNF125, RNF207, RNLS, ROR1, RORB, RPH3A, RRH, RSPO2, RSPO3, RTP5, RUNX1, RYR3, S100A11, S100A13, S1PR3, SALL3, SAMD3, SAMD5, SAMD9, SARDH, SATB2, SBK2, SCARF1, SCG5, SCGN, SCIN, SCN11A, SCN2A, SCN2B, SCN4B, SCN5A, SCN7A, SCNN1D, SCRT2, SCUBE2, SDR42E1, SEC14L6, SEMA3C, SEMA3E, SEMA5A, SEPTIN6, SERINC5, SERPINA3, SERPINB9, SERPINE1, SERPINF1, SERPINF2, SERTM2, SETD9, SFMBT2, SFRP1, SFRP2, SFRP4, SFRP5, SGCD, SGK3, SGMS2, SGPP2, SH2D4A, SHH, SHISA2, SHISA3, SHISA6, SHISA8, SHOX, SHOX2, SHTN1, SIAH3, SIDT1, SIGIRR, SIK1, SIM2, SIRAL2, SIT1, SIX2, SIX3, SKIDA1, SLA, SLC10A5, SLC12A4, SLC12A5, SLC13A2, SLC15A4, SLC16A10, SLC16A12, SLC16A6, SLC17A6, SLC17A8, SLC18A1, SLC18A3, SLC22A5, SLC22A8, SLC23A2, SLC24A2, SLC24A3, SLC24A4, SLC24A5, SLC25A21, SLC25A27, SLC26A1, SLC26A7, SLC27A2, SLC28A3, SLC2A12, SLC2A8, SLC30A10, SLC35D2, SLC35F2, SLC35F3, SLC40A1, SLC41A2, SLC4A10, SLC4A5, SLC5A3, SLC5A6, SLC60A1, SLC67A1, SLC6A11, SLC6A20, SLC6A7, SLC7A11, SLC7A2, SLC7A4, SLC7A8, SLC8B1, SLCO1B3, SLCO4C1, SLFN11, SLITRK2, SLITRK4, SMARCA2, SMCO4, SMIM32, SMIM43, SMOC1, SMPDL3B, SMTNL2, SNCG, SNED1, SNORC, SNTG1, SOD3, SORCS1, SOST, SOSTDC1, SOWAHA, SOX21, SOX3, SP5, SP6, SP8, SPAG4, SPARCL1, SPATA46, SPDYE2, SPESP1, SPHKAP, SPMIP4, SPMIP6, SPOCD1, SPR, SPTB, SPZ1, SRL, SRPX2, SRY, SST, SSTR2, SSTR3, ST18, ST3GAL1, ST8SIA1, STAB2, STAP2, STARD13, STAT1, STAT6, STEAP2, STIM2, STOML3, STON1-GTF2A1L, STON2, STRA6, STX11, STX1A, STXBP6, STYK1, SULF1, SULF2, SULT1A1, SULT1B1, SULT1E1, SUSD5, SVEP1, SYNDIG1, SYNDIG1L, SYNJ2, SYNPO, SYNPO2L, SYT12, SYT16, SYT17, SYT6, SYTL4, SYTL5, TACR1, TACR3, TAF11L11, TAFA2, TAFA4, TAFA5, TAGLN3, TAL1, TAL2, TBC1D3D, TBC1D3I, TBL1Y, TBR1, TBX1, TBX18, TBX4, TBXAS1, TCAP, TCEA3, TCERG1L, TCF12, TCF24, TCF7, TCHH, TCIM, TDRD6, TDRD7, TEK, TENM1, TENM4, TENT5A, TENT5C, TES, TEX15, TEX2, TF, TFAP2B, TFAP2D, TFPI, TGFA, TGFB1, TGFB2, TGFBR1, TGFBR2, TGFBR3, TGM2, TH, THBD, THBS1, THBS4, THEM6, THEMIS2, THRB, THSD4, THSD7A, TIE1, TIMP3, TIMP4, TLCD4, TLE2, TLL1, TLR1, TLR5, TLX1, TLX3, TM4SF1, TM4SF18, TMBIM1, TMC5, TMCO4, TMEM100, TMEM106A, TMEM132C, TMEM139, TMEM154, TMEM215, TMEM255A, TMEM26, TMEM37, TMEM38A, TMEM72, TMIE, TMPRSS15, TMPRSS7, TMPRSS9, TMT1B, TMX3, TNFAIP8, TNFRSF11B, TNFRSF19, TNFRSF25, TNFSF10, TNFSF12, TNK1, TNMD, TNN, TNR, TNS2, TP73, TPP1, TPPP3, TRABD2B, TRAF5, TREM1, TRH, TRHDE, TRHR, TRIM43B, TRIM47, TRIM49, TRIM49C, TRIM49D2, TRIM58, TRIM6, TRIM61, TRIM67, TRIM7, TRPA1, TRPC3, TRPC4, TRPC5, TRPC7, TRPM3, TRPV3, TSHZ3, TSPAN12, TSPAN2, TSPAN8, TSPO, TSPOAP1, TSPYL5, TSTD1, TTC34, TTLL10, TTLL9, TTR, TUBA1C, TUBA4A, TUBB6, TXNRD2, TYR, TYRP1, TYW1B, UBE3D, UGT2A1, UGT2A2, ULK4, UPK2, UPK3BL1, USH2A, USP53, VAMP5, VAT1L, VAV3, VCAM1, VEGFC, VEPH1, VGF, VGLL3, VIPR1, VIPR2, VIT, VN1R1, VRK2, VSIR, VSNL1, VWA5B1, VWA5B2, VWC2, VWC2L, VWDE, VXN, WDR64, WDR72, WDR87, WFDC2, WFIKKN1, WFIKKN2, WIF1, WNT1, WNT10B, WNT3, WNT3A, WNT4, WNT8B, WNT9B, WT1, WWTR1, XAF1, XKRX, YBX2, ZC3HAV1L, ZDHHC11B, ZDHHC23, ZFHX4, ZFP2, ZFP28, ZFP36L2, ZFP92, ZFYVE16, ZIC1, ZIC3, ZIC4, ZIM2, ZMYND12, ZNF135, ZNF154, ZNF177, ZNF208, ZNF229, ZNF233, ZNF257, ZNF300, ZNF365, ZNF436, ZNF469, ZNF471, ZNF502, ZNF528, ZNF534, ZNF536, ZNF559, ZNF559-ZNF177, ZNF560, ZNF578, ZNF582, ZNF583, ZNF593OS, ZNF667, ZNF671, ZNF676, ZNF703, ZNF714, ZNF726, ZNF728, ZNF736, ZNF804B, ZNF829, ZNF835, ZNF850, ZNF860, ZNG1C, ZP3, ZSCAN1

Column: elife-98081-supp1.xlsx-Sheet1-Symbol
Genes (1733): ABCA13, ABCA4, ABCA8, ABCB1, ABCC4, ABI3BP, ABLIM3, ABTB2, ACCS, ACOT11, ACSM1, ACSM3, ACSS1, ACSS3, ACTA2, ACVR1C, ADA2, ADAM21, ADAMTS1, ADAMTS16, ADAMTS17, ADAMTS19, ADAMTS2, ADAMTS20, ADAMTS3, ADAMTS5, ADAMTS6, ADAMTS8, ADAMTS9, ADAMTSL2, ADCY7, ADCYAP1R1, ADGRG6, ADRA1B, ADRA2A, ADRA2C, ADRB2, AGBL1, AGR3, AHR, AIFM3, AJAP1, AK8, AKAP3, ALDH1A1, ALDH1A3, ALDH3B1, ALPG, ALPK2, ALX4, AMH, AMZ1, ANGPT1, ANKRD18B, ANKRD29, ANKRD30B, ANKRD30BL, ANKRD44, ANKRD55, ANKRD6, ANKRD63, ANKRD66, ANKRD7, ANO1, ANO3, ANXA10, ANXA11, ANXA2, ANXA3, ANXA4, AP1G2, APCDD1, APLN, APOL6, AQP1, AQP3, ARHGAP10, ARHGAP15, ARHGAP20, ARHGAP22, ARHGAP29, ARHGAP36, ARHGDIB, ARHGEF19, ARHGEF37, ARHGEF4, ARL17A, ARL17B, ARPP21, ARSF, ARSI, ARSL, ARX, ASB14, ASCL1, ASIC2, ATF3, ATOH1, ATP10B, ATP11C, ATP13A4, ATP1A2, ATP2A3, ATP2B2, ATP2B3, ATP4A, ATP6V1C2, ATP8A2, ATP8B1, AVPR1B, B3GALNT1, B3GALT5, B3GAT2, B4GALT6, BACE2, BARHL1, BARHL2, BBOX1, BCAM, BCAN, BCL11B, BDNF, BEAN1, BGN, BHLHA15, BHLHE22, BLNK, BMP2, BMP3, BMP5, BMP7, BMP8A, BMPER, BNC2, BOC, BRS3, BTC, BTN3A3, C10orf105, C1QL2, C1QL3, C1R, C1S, C1orf115, C1orf216, C1orf232, C1orf94, C22orf15, C2orf66, C2orf72, C3orf52, C4orf50, C4orf54, CA10, CA2, CA9, CABLES1, CABP7, CACNA1D, CACNA2D3, CACNA2D4, CACNB2, CADPS2, CALCR, CALCRL, CALHM4, CALHM5, CALN1, CAP2, CAPG, CARTPT, CASS4, CAV1, CAVIN1, CBLB, CBLN1, CBLN2, CBLN4, CBR3, CCBE1, CCDC122, CCDC141, CCDC163, CCDC169, CCDC169-SOHLH2, CCDC178, CCDC180, CCDC187, CCDC190, CCDC33, CCDC60, CCDC68, CCDC80, CCDC85A, CCDC9B, CCK, CCKAR, CCL28, CCNO, CCZ1, CCZ1B, CD109, CD164L2, CD177, CD24, CD38, CD40, CD7, CD74, CDC14B, CDCA7L, CDH1, CDH11, CDH5, CDH9, CDK11A, CDK6, CDKN1C, CDON, CEACAM19, CEBPA, CEMP1, CER1, CERS3, CES1, CES5A, CFAP300, CFAP73, CFC1, CFI, CFTR, CGN, CGNL1, CHAT, CHD5, CHDH, CHRM2, CHRM3, CHRNA1, CHRNA2, CHRNA3, CHST15, CHST8, CIBAR2, CIMAP1B, CIMIP2B, CLCN5, CLDN1, CLDN11, CLDN16, CLDN19, CLDN2, CLDN3, CLDN4, CLDN5, CLEC18A, CLEC18B, CLEC18C, CLEC2L, CLEC4G, CLIC1, CLIC2, CLIC6, CLIP4, CLMP, CLYBL, CMKLR1, CNKSR3, CNNM1, CNTN2, CNTN6, CNTNAP3C, CNTNAP4, COBL, COBLL1, COCH, COL16A1, COL1A1, COL1A2, COL21A1, COL22A1, COL2A1, COL3A1, COL5A1, COL6A3, COL8A1, COL9A1, COL9A2, COLEC11, COLGALT2, COMT, CORIN, CORO6, COX6B2, CP, CPA4, CPEB2, CPED1, CPLX4, CPM, CPNE5, CPNE7, CPNE9, CPS1, CPVL, CPXM2, CRABP1, CREB3L4, CREG2, CRH, CRHR1, CRISPLD2, CRLF1, CRX, CRYAB, CSAG3, CSF2RA, CSMD1, CSMD2, CSMD3, CSRP1, CTSS, CTSV, CTXN2, CTXND1, CUBN, CX3CL1, CXCL12, CXCL14, CXCL5, CYP1B1, CYP24A1, CYP26A1, CYP26B1, CYP26C1, CYP27B1, CYP2C8, CYP2D6, CYP4A11, CYP4X1, CYP7B1, DAAM2, DACT1, DBX1, DCLK3, DCN, DCT, DDB2, DDIT4L, DDN, DEPDC4, DEPDC7, DGAT2, DGKB, DIO2, DIO3, DISC1, DISP3, DKK1, DLG2, DLGAP2, DLK1, DLL3, DLX1, DLX3, DMBX1, DMC1, DMKN, DMRT1, DMRT2, DMRT3, DMRTA1, DMRTA2, DNAH9, DNAI2, DNAJA4, DNMT3B, DOCK10, DOCK2, DOCK5, DOCK9, DPF3, DPP4, DPP6, DPPA4, DPY19L2, DPYD, DRD4, DRGX, DSC2, DTX3L, DUSP2, DUSP5, DUSP9, DYNC1I1, DYNLT5, EBF1, EBF2, EBF3, ECE2, ECEL1, ECHDC2, ECM2, ECRG4, EDAR, EDARADD, EDN2, EDN3, EDNRB, EEPD1, EFCAB10, EFCC1, EFEMP2, EFHC2, EFNA1, EFNB2, EGF, EGFL6, EGFL8, EGFR, EGR1, EHF, EID3, EIF1AY, ELAPOR2, ELMOD1, ELOVL7, EMB, EMILIN2, EML5, EMX2, EN2, ENOX2, ENPP2, ENTPD2, ENTPD3, ENTREP1, EPAS1, EPHA3, EPHA7, ERBB3, ERICH3, ERICH5, ERMN, ERN2, ERVV-2, ESPN, ETNPPL, ETV6, EVA1A, EVA1C, EVC2, EVX1, EVX2, EXPH5, EYA2, EZHIP, F2RL1, F3, F5, FAAH, FABP3, FADS6, FAIM, FAM107A, FAM135B, FAM153A, FAM163A, FAM163B, FAM181A, FAM181B, FAM20A, FAM53A, FAM81B, FAM86B1, FAM89A, FBLN5, FBN2, FBN3, FBXO32, FBXO41, FBXO6, FCGR2A, FER1L6, FERD3L, FEZF2, FGD3, FGD5, FGF14, FGF18, FHIP1A, FHIT, FHL3, FIBCD1, FIBIN, FIGNL2, FILIP1, FKBP5, FKBP9, FLACC1, FLG, FLRT2, FLT1, FLT3, FMN1, FMNL1, FMO1, FNDC1, FNDC7, FOLH1, FOLR1, FOXA1, FOXB1, FOXC1, FOXC2, FOXD3, FOXD4L4, FOXD4L5, FOXI3, FOXO1, FOXP1, FOXP4, FREM1, FREM3, FRMPD4, FRZB, FTCD, FUT8, FYB2, FZD10, FZD5, FZD8, GABBR2, GABRA1, GABRA3, GABRA4, GABRA5, GABRB1, GABRB2, GABRE, GABRG1, GABRG2, GABRG3, GABRP, GALNT17, GALNT18, GALNT5, GALNTL6, GALR1, GAS1, GAS2, GAS7, GATA2, GATA3, GATD3, GBP1, GCHFR, GCK, GCNT1, GCNT4, GDA, GDF10, GDF5, GDF6, GDF7, GDPD2, GFAP, GFRA3, GGACT, GGTLC3, GHDC, GIPR, GKN1, GLB1L3, GLI3, GLIS3, GLP1R, GLRA1, GLRA3, GLRB, GLUD2, GLYATL1, GLYATL2, GMNC, GNAT3, GNG11, GNRHR, GOLGA6A, GOLGA6D, GOLGA7B, GOLGA8N, GOLGA8O, GPAT3, GPC6, GPM6B, GPR12, GPR132, GPR149, GPR156, GPR158, GPR160, GPR179, GPR26, GPR39, GPR50, GPR52, GPR83, GPRC5C, GPSM2, GRAMD2A, GRB14, GRB7, GREB1L, GREM2, GRID1, GRIK2, GRIN2B, GRIN3A, GRIN3B, GRIP2, GRM3, GRM5, GRM7, GRP, GRTP1, GSDMD, GSG1L, GSTK1, GSTO1, GSX2, GUCA1A, GUCY1A2, GYPC, H1-0, H2AC19, H2AC6, H2AC8, H2BC26, H2BC5, H2BC8, H3-7, H3Y1, HACD1, HAPLN4, HAS3, HCN1, HCRTR2, HDAC9, HELT, HEPACAM, HEPACAM2, HES2, HES4, HES5, HES6, HEY2, HEYL, HFE, HGF, HGS, HKDC1, HLA-DOA, HLA-DQB1, HLA-DRB1, HLF, HNF1A, HNMT, HOPX, HOXA10, HOXA5, HOXA9, HOXB1, HOXB2, HOXB5, HOXB6, HOXB7, HOXB8, HOXB9, HOXC5, HOXC6, HOXD3, HOXD8, HPCA, HPGD, HPS1, HRC, HRH1, HRH2, HS3ST1, HS3ST2, HS3ST4, HS6ST3, HSD11B2, HSFX1, HSFX2, HSPA6, HSPB8, HTATIP2, HTR1A, HTR2C, HTR3B, HTR5A, HTR7, HTRA3, IFI27, IFI30, IFI44L, IFI6, IFIH1, IFIT1, IFIT3, IFITM2, IFNLR1, IGDCC3, IGF1, IGFBP7, IGFBPL1, IGSF1, IGSF10, IGSF21, IL10RA, IL13RA2, IL15, IL16, IL17REL, IL1RAPL2, IL27RA, IL4R, IL6R, IL7, INHBE, INKA2, INSM1, INSM2, IPCEF1, IQANK1, IQCH, IQGAP2, IRF6, IRF9, IRS4, IRX1, IRX2, IRX3, IRX5, IRX6, ISG15, ISL1, ISLR2, ITGA10, ITGA4, ITGB7, ITIH5, ITPR1, ITPRIPL2, JADE2, JAG1, JAKMIP1, JAM3, JPH1, KASH5, KAT2B, KCNA1, KCNA2, KCNA4, KCNA5, KCNAB3, KCNC2, KCNE1, KCNF1, KCNH5, KCNIP3, KCNJ13, KCNJ2, KCNJ5, KCNJ6, KCNK13, KCNK15, KCNK2, KCNK6, KCNMB1, KCNMB2, KCNQ1, KCNQ5, KCNS2, KCNT1, KCTD12, KCTD8, KDM5D, KDR, KIAA1217, KIAA1755, KIF12, KIF19, KIF26B, KIF6, KIRREL2, KL, KLF9, KLHDC7A, KLHL1, KLHL14, KLHL35, KLRK1, KREMEN1, KRT19, KRT23, KRT8, L3MBTL1, L3MBTL4, LAMA1, LAMA4, LAMB1, LAMC3, LARGE2, LAT, LCAT, LDAF1, LDB3, LFNG, LGALS8, LGALS9, LGI3, LGR4, LGR6, LHFPL3, LHFPL6, LHX2, LHX4, LHX5, LHX9, LIN28A, LINGO4, LIPF, LIPG, LLGL2, LMO1, LMO3, LMX1B, LNX1, LOC102724197, LONRF3, LOXL1, LOXL2, LPAR1, LPCAT2, LPL, LRATD1, LRFN2, LRIG3, LRIT3, LRP1B, LRP2, LRP4, LRRC17, LRRC2, LRRC37A2, LRRC53, LRRIQ3, LRRN2, LRTM2, LUM, LY6K, LY75, LYN, LZTS1, MAB21L1, MAB21L2, MADCAM1, MAFA, MAFB, MAGEA2, MAL, MAN2A1, MAOB, MAP10, MAP1LC3C, MAP3K15, MAP3K21, MAPK12, MAPK15, MARCHF11, MARCHF4, MARVELD1, MARVELD2, MATCAP2, MATK, MATN2, MBNL3, MBOAT1, MBP, MCF2, MCIDAS, MECOM, MED12L, MEIOB, MEIS1, MEIS2, MEOX1, MET, METTL24, METTL27, MFNG, MFRP, MGAM2, MGLL, MGMT, MICAL2, MICB, MINAR2, MITF, MKX, MLIP, MLPH, MLXIPL, MMD2, MMP1, MMP10, MMP14, MMP2, MMP23B, MMP28, MMRN1, MOXD1, MPPED1, MPV17L, MPZL2, MR1, MROH7, MS4A14, MS4A6A, MS4A6E, MS4A7, MS4A8, MSANTD1, MSN, MSRA, MSTN, MUCL3, MUSTN1, MX1, MX2, MXRA5, MYB, MYBPC1, MYCL, MYH14, MYLK, MYOF, MYOM2, MYORG, MYT1, NABP1, NAT1, NBPF20, NCAM2, NCKAP1L, NDNF, NEBL, NEFL, NEFM, NEIL1, NES, NETO1, NEUROD4, NEUROG1, NEXN, NFATC1, NFE2, NFE2L2, NFIC, NFIX, NGB, NGFR, NHLH1, NHLH2, NHLRC4, NHS, NIBAN1, NID2, NIPAL2, NKAIN4, NKD1, NKX1-2, NKX6-1, NLGN4X, NLRP2, NMBR, NNAT, NOS1, NOS2, NOX4, NPAS2, NPBWR1, NPIPA3, NPM2, NPNT, NPR3, NPY1R, NPY5R, NR3C2, NR5A1, NRAP, NRARP, NRTN, NTF3, NTN1, NTN3, NTN4, NTSR1, NUAK2, NUDT13, NUDT19, NUTM2A, NUTM2G, NWD1, NXPH3, OAS1, OAS2, OAS3, ODAD1, OGN, OLFML1, OLFML2B, OLFML3, OLIG1, OLIG2, OLIG3, OMG, ONECUT2, OPCML, OPN3, OPRD1, OR2L13, OR51E2, OSBP2, OSBPL10, OSBPL3, OSBPL8, OSR1, OSTN, OTOF, OTX1, OTX2, P2RX3, PABIR2, PAK6, PALLD, PALMD, PAMR1, PAPPA2, PAQR5, PARP9, PARPBP, PAX1, PAX3, PAX5, PAX7, PBX3, PCDH1, PCDH10, PCDH11X, PCDH11Y, PCDH15, PCDH18, PCDHA10, PCDHA11, PCDHA13, PCDHA2, PCDHA6, PCDHB5, PCDHB6, PCDHGA1, PCDHGA2, PCDHGA3, PCDHGA5, PCDHGA6, PCDHGB1, PCDHGB3, PCDHGB5, PCP4, PCSK1, PCSK2, PCSK5, PCSK9, PDE11A, PDGFA, PDGFC, PDGFRA, PDIA2, PDK4, PDYN, PDZD2, PDZD7, PDZRN4, PEG3, PELI2, PEX11G, PGA3, PGA4, PGA5, PGAP1, PGC, PGCKA1, PGF, PGM5, PHACTR2, PHEX, PHF21B, PHF24, PHKA1, PHOX2A, PHOX2B, PHYHD1, PIEZO1, PIEZO2, PIGR, PIK3AP1, PILRA, PINLYP, PIP5K1B, PITPNM2, PITPNM3, PIWIL2, PIWIL4, PKD2L1, PKDCC, PKHD1, PKHD1L1, PLA2G4A, PLA2R1, PLAT, PLAU, PLAUR, PLCB2, PLCD4, PLD1, PLD5, PLD6, PLEKHA2, PLEKHB1, PLEKHF1, PLEKHG3, PLEKHH2, PLIN2, PLP1, PLP2, PLPP4, PLPP7, PLPPR4, PLS3, PLSCR1, PLSCR4, PLSCR5, PMCH, PMEL, PMP2, PNCK, PNMA3, PNMA5, PNMA6A, PNOC, PODN, PODXL, POSTN, POTEC, POTEE, POTEF, POTEI, POU3F1, POU3F2, POU3F4, POU4F1, POU4F2, PPARGC1B, PPDPFL, PPFIBP2, PPIC, PPP2R2C, PPP3R2, PRAME, PRDM12, PRDM13, PRDM16, PRDM5, PRDM6, PREX2, PRICKLE1, PRKAR1B, PRKCA, PRKCQ, PRL, PRLR, PRND, PROKR1, PROSER2, PRPH, PRR18, PRRX1, PRSS23, PRSS35, PRSS8, PRTG, PSD4, PSTPIP1, PTCH2, PTCHD1, PTER, PTF1A, PTGDS, PTGER3, PTGFR, PTGR1, PTGS1, PTH2, PTHLH, PTN, PTPN3, PTPRC, PTPRH, PTPRN2, PTPRQ, PTPRT, PTX3, PWP2, PYGM, QNG1, RAB11FIP1, RAB11FIP2, RAB27B, RAB32, RAB6C, RAB7B, RAD50, RAI14, RAMP1, RAMP2, RAP1GAP, RAPGEF3, RAPGEF4, RASA4, RASAL1, RASD1, RASD2, RASGEF1A, RASGEF1C, RASGRF1, RASSF8, RASSF9, RAX, RBM11, RBM24, RBM44, RBM47, RBP4, RBPMS, RCOR2, RDH10, RDH12, RDH5, REC8, REM2, RETREG1, REV3L, RFX4, RGCC, RGMB, RGPD1, RGPD2, RGS20, RHBDF2, RHOBTB3, RHOD, RHOF, RHOV, RIGI, RIMBP3, RIPK4, RIPPLY2, RIPPLY3, RIT2, RNASEL, RND2, RND3, RNF112, RNF125, RNF207, RNLS, ROR1, RORB, RPH3A, RRH, RSPO2, RSPO3, RTP5, RUNX1, RYR3, S100A11, S100A13, S1PR3, SALL3, SAMD3, SAMD5, SAMD9, SARDH, SATB2, SBK2, SCARF1, SCG5, SCGN, SCIN, SCN11A, SCN2A, SCN2B, SCN4B, SCN5A, SCN7A, SCNN1D, SCRT2, SCUBE2, SDR42E1, SEC14L6, SEMA3C, SEMA3E, SEMA5A, SEPTIN6, SERINC5, SERPINA3, SERPINB9, SERPINE1, SERPINF1, SERPINF2, SERTM2, SETD9, SFMBT2, SFRP1, SFRP2, SFRP4, SFRP5, SGCD, SGK3, SGMS2, SGPP2, SH2D4A, SHH, SHISA2, SHISA3, SHISA6, SHISA8, SHOX, SHOX2, SHTN1, SIAH3, SIDT1, SIGIRR, SIK1, SIM2, SIRAL2, SIT1, SIX2, SIX3, SKIDA1, SLA, SLC10A5, SLC12A4, SLC12A5, SLC13A2, SLC15A4, SLC16A10, SLC16A12, SLC16A6, SLC17A6, SLC17A8, SLC18A1, SLC18A3, SLC22A5, SLC22A8, SLC23A2, SLC24A2, SLC24A3, SLC24A4, SLC24A5, SLC25A21, SLC25A27, SLC26A1, SLC26A7, SLC27A2, SLC28A3, SLC2A12, SLC2A8, SLC30A10, SLC35D2, SLC35F2, SLC35F3, SLC40A1, SLC41A2, SLC4A10, SLC4A5, SLC5A3, SLC5A6, SLC60A1, SLC67A1, SLC6A11, SLC6A20, SLC6A7, SLC7A11, SLC7A2, SLC7A4, SLC7A8, SLC8B1, SLCO1B3, SLCO4C1, SLFN11, SLITRK2, SLITRK4, SMARCA2, SMCO4, SMIM32, SMIM43, SMOC1, SMPDL3B, SMTNL2, SNCG, SNED1, SNORC, SNTG1, SOD3, SORCS1, SOST, SOSTDC1, SOWAHA, SOX21, SOX3, SP5, SP6, SP8, SPAG4, SPARCL1, SPATA46, SPDYE2, SPESP1, SPHKAP, SPMIP4, SPMIP6, SPOCD1, SPR, SPTB, SPZ1, SRL, SRPX2, SRY, SST, SSTR2, SSTR3, ST18, ST3GAL1, ST8SIA1, STAB2, STAP2, STARD13, STAT1, STAT6, STEAP2, STIM2, STOML3, STON1-GTF2A1L, STON2, STRA6, STX11, STX1A, STXBP6, STYK1, SULF1, SULF2, SULT1A1, SULT1B1, SULT1E1, SUSD5, SVEP1, SYNDIG1, SYNDIG1L, SYNJ2, SYNPO, SYNPO2L, SYT12, SYT16, SYT17, SYT6, SYTL4, SYTL5, TACR1, TACR3, TAF11L11, TAFA2, TAFA4, TAFA5, TAGLN3, TAL1, TAL2, TBC1D3D, TBC1D3I, TBL1Y, TBR1, TBX1, TBX18, TBX4, TBXAS1, TCAP, TCEA3, TCERG1L, TCF12, TCF24, TCF7, TCHH, TCIM, TDRD6, TDRD7, TEK, TENM1, TENM4, TENT5A, TENT5C, TES, TEX15, TEX2, TF, TFAP2B, TFAP2D, TFPI, TGFA, TGFB1, TGFB2, TGFBR1, TGFBR2, TGFBR3, TGM2, TH, THBD, THBS1, THBS4, THEM6, THEMIS2, THRB, THSD4, THSD7A, TIE1, TIMP3, TIMP4, TLCD4, TLE2, TLL1, TLR1, TLR5, TLX1, TLX3, TM4SF1, TM4SF18, TMBIM1, TMC5, TMCO4, TMEM100, TMEM106A, TMEM132C, TMEM139, TMEM154, TMEM215, TMEM255A, TMEM26, TMEM37, TMEM38A, TMEM72, TMIE, TMPRSS15, TMPRSS7, TMPRSS9, TMT1B, TMX3, TNFAIP8, TNFRSF11B, TNFRSF19, TNFRSF25, TNFSF10, TNFSF12, TNK1, TNMD, TNN, TNR, TNS2, TP73, TPP1, TPPP3, TRABD2B, TRAF5, TREM1, TRH, TRHDE, TRHR, TRIM43B, TRIM47, TRIM49, TRIM49C, TRIM49D2, TRIM58, TRIM6, TRIM61, TRIM67, TRIM7, TRPA1, TRPC3, TRPC4, TRPC5, TRPC7, TRPM3, TRPV3, TSHZ3, TSPAN12, TSPAN2, TSPAN8, TSPO, TSPOAP1, TSPYL5, TSTD1, TTC34, TTLL10, TTLL9, TTR, TUBA1C, TUBA4A, TUBB6, TXNRD2, TYR, TYRP1, TYW1B, UBE3D, UGT2A1, UGT2A2, ULK4, UPK2, UPK3BL1, USH2A, USP53, VAMP5, VAT1L, VAV3, VCAM1, VEGFC, VEPH1, VGF, VGLL3, VIPR1, VIPR2, VIT, VN1R1, VRK2, VSIR, VSNL1, VWA5B1, VWA5B2, VWC2, VWC2L, VWDE, VXN, WDR64, WDR72, WDR87, WFDC2, WFIKKN1, WFIKKN2, WIF1, WNT1, WNT10B, WNT3, WNT3A, WNT4, WNT8B, WNT9B, WT1, WWTR1, XAF1, XKRX, YBX2, ZC3HAV1L, ZDHHC11B, ZDHHC23, ZFHX4, ZFP2, ZFP28, ZFP36L2, ZFP92, ZFYVE16, ZIC1, ZIC3, ZIC4, ZIM2, ZMYND12, ZNF135, ZNF154, ZNF177, ZNF208, ZNF229, ZNF233, ZNF257, ZNF300, ZNF365, ZNF436, ZNF469, ZNF471, ZNF502, ZNF528, ZNF534, ZNF536, ZNF559, ZNF559-ZNF177, ZNF560, ZNF578, ZNF582, ZNF583, ZNF593OS, ZNF667, ZNF671, ZNF676, ZNF703, ZNF714, ZNF726, ZNF728, ZNF736, ZNF804B, ZNF829, ZNF835, ZNF850, ZNF860, ZP3, ZSCAN1
